Paper: PMC11241206
Gene lists read by software from the paper's tables and supplementary files (Rummagene). Names were converted to human gene symbols, whatever the organism studied; row order is not kept.

Column: ijms-25-06910.nxml-Table_2-Class
Genes (14): HDAC10, HDAC2, HDAC3, HDAC5, HDAC7, HDAC8, HDAC9, SIRT2, SIRT3, SIRT4, SIRT5, SIRT6, SIRT7, ST6GALNAC4
